Paper: PMC5960725
Source: Rummagene, which extracts columns of genes from supplementary tables. Genes are given as human symbols even where the study used another organism, and not in the table's order.

Column: Data_Sheet_1.docx-0-Equivalent_human_CYP450_enzyme
Caption: enzyme activity (pmol/min/mg microsomal protein) increased with age for the three substrates (Supplementary Figure **S1**)  Click here for additional data file
Genes (21): CYP2C8, CYP2A13, CYP1A1, CYP3A5, CYP1A2, CYP2A6, CYP20A1, CYP2C9, CYP2A7, CYP3A7, CYP2B6, CYP4A22, CYP2C18, CYP2C19, CYP4A11, CYP3A4, CYP2D7, CYP3A43, CYP2E1, CYP2D6, CYP4V2
